Gene lists read by software from the paper's tables and supplementary files (Rummagene). Names were converted to human gene symbols, whatever the organism studied; row order is not kept.

Genes (13): KIR2DS5 KIR2DL2 KIR3DL1 KIR2DL1 KIR3DL2 KIR2DL4 KIR3DL3 KIR2DS1 KIR2DL3 KIR3DS1 KIR2DS2 KIR2DS3 KIR2DS4
Column: fimmu-12-616853.nxml--Inhibitory_KIRs
Caption: wide repertoire of activating and inhibitory receptors defined as killer cell immunoglobulin(Ig)-like receptors (KIRs) (**Table 1**)  Killer cell immunoglobulin-like receptors (KIRs) and their cellular ligandsKIR2DL1KIR2DL2KIR2DL3KIR2DL4KIR2DL5KIR3DL1KIR3DL2KIR3DL3Activating KIRsKIR2DS1KIR2DS2KIR2DS3KIR2DS4KIR2DS5KIR3DS1

Paper: PMC7933577
